Paper: PMC12290439
Source: Rummagene, which extracts columns of genes from supplementary tables. Genes are given as human symbols even where the study used another organism, and not in the table's order.

Column: TRA-26-e70016-s002.xlsx-S10_-_longin_BLAST-qseqid_annot; TRA-26-e70016-s002.xlsx-S10_-_longin_BLAST-sseqid_annot
Genes (15): AP1S1 AP2M1 AP2S1 AP3M1 AP3S2 AP4M1 AVL9 C9orf72 DENND10 FLCN FNIP2 NPRL2 NPRL3 SEC22B SMCR8
